Gene lists read by software from the paper's tables and supplementary files (Rummagene). Names were converted to human gene symbols, whatever the organism studied; row order is not kept.

Genes (8): GAPDH, DLK1, DGAT1, SIRT1, IRS1, IL6, FABP4, FAS
Column: fphar-07-00143.nxml--Gene
Caption: Table **1**  PCR primers used in this studyCEBPαDGAT1DLK1FABP4FASGAPDHIL6IRS1PGC1αPPARαPPARγSIRT1SREBP-1cTNF αUCP-1

Paper: PMC4885843
